Paper: PMC12539777
Gene lists read by software from the paper's tables and supplementary files (Rummagene). Names were converted to human gene symbols, whatever the organism studied; row order is not kept.

Column: jm5c01610_si_003.xlsx-Fig_5D-Figure_5D; jm5c01610_si_003.xlsx-Fig_5D_Eurofins_primary_data-GPCR_ID; jm5c01610_si_003.xlsx-Fig_5D_Eurofins_graphs-Assay_Target; jm5c01610_si_003.xlsx-Fig_5D_Eurofins_summary-Assay_Target
Genes (156): ACKR3, AVPR1A, GCGR, OPRK1, MC4R, PTH1R, HTR1B, OPRM1, CCR4, HTR5A, FSHR, ADORA3, CRHR1, TRHR, CXCR1, P2RY11, KISS1R, CX3CR1, C5AR2, CCR2, HCAR3, LPAR3, F2RL1, MCHR1, GPR183, GPR119, PTH2R, HRH2, VIPR2, NPY1R, DRD3, CNR1, MC5R, GRPR, SSTR1, CCKBR, LHCGR, S1PR4, CXCR2, TACR1, LPAR2, PTGER2, CXCR4, SSTR2, CXCR6, EDNRA, TACR3, PTAFR, RXFP3, F2R, ADRA1B, PTGDR2, CRHR2, BDKRB2, TACR2, MCHR2, CALCR, HCRTR1, UTS2R, HRH4, CCR10, NPBWR1, CCKAR, SCTR, P2RY1, MTNR1A, ADRB2, OXTR, PTGIR, P2RY12, LPAR5, BDKRB1, GLP2R, ADRA2B, CCR5, GHSR, PTGER4, CXCR5, HRH1, HCRTR2, MC3R, HCAR2, CCR3, CXCR3, OPRD1, FPR2, FPR1, CCR6, OXER1, DRD5, S1PR2, NPFFR1, NMUR1, CCR8, NPBWR2, CCR7, VIPR1, GLP1R, SSTR5, AGTR1, NPY2R, DRD1, P2RY2, NMBR, ADRA2C, GALR1, GPR35, NTSR1, FFAR4, HTR1F, C3AR1, S1PR3, HTR1A, HTR2C, BRS3, AVPR2, CMKLR1, CHRM1, ADRB1, HTR1E, DRD4, ADCYAP1R1, QRFPR, HRH3, GIPR, PROKR1, GALR2, MRGPRX1, CHRM4, AVPR1B, TBXA2R, EDNRB, MC1R, PRLHR, CCR9, CHRM5, MLNR, P2RY4, CHRM3, HTR2A, PROKR2, FFAR1, CNR2, APLNR, MRGPRX2, CCR1, LTB4R, F2RL3, ADRA2A, CHRM2, P2RY6, SSTR3, CMKLR2, OPRL1, PTGFR, PTGER3
